Source: Rummagene, which extracts columns of genes from supplementary tables. Genes are given as human symbols even where the study used another organism, and not in the table's order.

Genes (319): ABI2, ABLIM2, ACTN1, ADAMTS3, ADCY1, ADGRB2, ADGRL2, AGBL4, AHI1, ANKRD18B, ANKRD24, ANKRD30BL, ANKRD33B, ANXA11, AP1G2, ARHGAP10, ARHGAP26, ARHGAP32, ARPP19, ARPP21, ASIC2, ATP2B1, ATRNL1, BAIAP2, BICC1, BRINP2, BTBD9, CA10, CA11, CABP1, CACNA1B, CACNA1C, CACNA1E, CACNA2D1, CACNA2D3, CACNG3, CAMK1D, CAMK2A, CAMK2B, CAMK2N1, CAMK4, CAMKK1, CAMKK2, CAMKV, CAP2, CBLN2, CCDC30, CCDC57, CDC40, CDH12, CDH18, CDH22, CDH9, CDK5R1, CELF2, CELF5, CFAP299, CFAP46, CHD5, CHN1, CHRM3, CLSTN3, CNKSR2, CNTN3, CNTN4, CNTNAP5, COL24A1, COL26A1, CRACDL, CREG2, CRIP2, CSMD1, CTDSPL, CTNNAL1, CUX2, CYP46A1, DAB1, DCAF6, DDRGK1, DENND3, DGKB, DIAPH2, DLGAP1, DLGAP2, DLGAP3, DMTN, DOC2A, DOK6, DRC11, EML6, ENC1, EPB41L2, EPB41L3, EPB41L4B, EPHA6, FAM153A, FAT3, FBXW7, FLRT2, FRRS1L, FSTL4, GABBR2, GABRB3, GALNT18, GDA, GLRA3, GNAL, GNG2, GOLGA8A, GOLGA8B, GPC6, GRIA2, GRIA3, GRIA4, GRIN2B, GRM1, GRM5, GSG1L, GUCY1A2, GULP1, HECW1, HOMER1, HOPX, HPCAL1, HS6ST3, IGSF21, INKA2, IPO5, IQCJ-SCHIP1, IQSEC2, ITGA9, ITPKA, ITPR1, JPH4, KALRN, KCNB1, KCND2, KCNH1, KCNH3, KCNIP2, KCNIP4, KCNJ6, KCNK1, KCNMA1, KCNN2, KCNQ5, KCTD1, KCTD16, KIAA1549L, KIFC2, KIRREL3, KSR2, LAMB1, LAMP5, LDB2, LINGO2, LMO3, LNX1, LONRF2, LRATD1, LRFN2, LRFN5, LRRIQ1, LRRTM4, LZTS1, MAL2, MAN1A1, MAP3K5, MAPK11, MAPK4, MAST3, MCHR2, MED12L, MEIS2, MEIS3, MLIP, MPPED2, MRTFB, MSRA, MTUS2, NAGPA, NCDN, NDFIP2, NDST3, NECAB1, NECTIN3, NEDD4L, NEK10, NELL1, NFAT5, NGEF, NIN, NIPAL2, NISCH, NLK, NNAT, NPTN, NPTX1, NPTX2, NPTXR, NRGN, NTRK3, NWD2, OLFM1, PAK1, PAK3, PCDH7, PCDH8, PCSK2, PDE2A, PDE4D, PDE7B, PDE8B, PDZD2, PHACTR1, PHYHIP, PI4KA, PITPNM2, PKIG, PLCB1, PLEKHA5, PLEKHA6, PLXNA1, PLXNA2, POLN, POU2F2, PPFIA2, PPFIBP1, PPM1L, PPP2R2C, PPP3CA, PPP4R4, PRAG1, PRICKLE1, PRKAR2B, PRKCB, PSD, PTH2R, PTK2B, PTPRO, PTPRR, R3HDM1, RAD9A, RAPGEF5, RAPGEFL1, RASGRF2, RBFOX1, RBFOX3, RFTN1, RFX3, RGS6, RGS7, ROCK2, RPL31, RPS6KC1, RTN4RL1, RUNDC3A, SATB2, SCN2A, SCN3B, SEMA5B, SERPINE2, SHANK2, SHISA9, SIPA1L1, SLC12A8, SLC17A7, SLC35D4, SLC35F3, SLC4A10, SLC60A1, SLC6A7, SLC8A1, SLC8A2, SLF1, SLIT3, SMAD3, SNED1, SNTB2, SORBS1, SORBS2, SPTBN4, SSBP4, ST6GALNAC5, ST8SIA3, ST8SIA5, STAT4, STXBP5L, SUSD4, SV2B, SYBU, SYN3, SYNPO, SYT7, TAFA1, TANC2, TARBP1, TCERG1L, TESPA1, THY1, TMEM108, TMEM132B, TMEM132D, TMEM178B, TMEM59L, TMOD1, TNFRSF25, TOP6BL, TRERF1, TRIM9, TSC22D1, TYRO3, UNC5A, UPP2, VSNL1, VWA3A, WASF1, WDR17, ZFPM2
Column: pnas.2008004117.sd01.xls-S1J_lake_cell_genes-Ex1

Genes (267): ACOT7, ACTB, ADGRB2, ALDOA, ANXA6, ARF1, ARPC5L, ARPP19, ASPNAT, ATP1A1, ATP1B1, ATP2A2, ATP2B2, ATP5F1A, ATP5F1B, ATP5MC3, ATP6V1C1, ATP6V1E1, ATXN7L3B, BASP1, BBLN, BEX1, BEX3, BMERB1, BNIP3, C11orf87, C14orf132, C1orf115, CA11, CABP1, CACNB3, CADM3, CADPS2, CALM1, CALM3, CAMK2A, CAMK2B, CAMK2N1, CAMKK2, CCDC85B, CCK, CCNI, CEND1, CFL1, CHCHD10, CHGA, CHGB, CHN1, CKB, CLTC, CNKSR2, CNTNAP1, COL5A2, COX5A, COX6C, COXFA4, CPLX1, CPNE4, CREG2, CTSB, CX3CL1, DCAF6, DCLK1, DKK3, DMTN, DNM1, DSTN, DYNLL2, EEF1A2, EGR1, EIF1, EIF1B, EIF4A2, ELAVL4, ELMOD1, ENC1, ENO2, EPHA4, ETS2, FAIM2, FBXL16, FBXW7, FSTL4, FXYD7, FZD3, G3BP2, GABARAPL1, GABARAPL2, GABRA1, GABRB2, GABRD, GABRG2, GAP43, GAPDH, GHITM, GLRB, GLS, GNG3, GNL1, GRIN1, GRINA, HINT1, HLF, HOPX, HSP90AB1, HSPH1, HTR2A, INA, IPCEF1, ITM2B, ITM2C, KCNA2, KCNAB2, KIAA0513, KIF3C, KIF5A, KLC1, KLC2, KLF9, LDHB, LINGO1, LMO4, MAP1A, MAP1B, MAPK8IP2, MAT2B, MDH1, MEF2C, MOAP1, MORF4L1, MRFAP1, MTPN, MYH10, NAP1L1, NAP1L2, NAPB, NARS1, NCALD, NCDN, NDFIP1, NDRG4, NECAB1, NEFH, NEFL, NEFM, NELL2, NGEF, NLRP1, NPTN, NRGN, NRN1, NSF, NTNG1, NUAK1, NUDT4, OLFM1, PAK1, PARM1, PCP4, PCSK1, PCSK1N, PDP1, PEBP1, PGK1, PHYHIP, PIN1, PINK1, PJA2, PKM, PLEKHB2, PNKD, PNMA1, PPIA, PPP3CA, PPP3CB, PREPL, PRKAR1A, PRKAR1B, PRKCB, PRNP, PSAP, PTK2B, PTPRN, RAB3A, RAB6B, RAC1, RASGRF1, REEP2, REEP5, RGS4, RHOBTB2, RIMS3, RNF11, RNF187, RORB, RPL21, RPL3, RPS28, RPSA, RTL8C, RTN1, RTN3, SCG5, SCN1B, SCN8A, SELENOW, SKP1, SLC12A5, SLC17A7, SLC25A4, SLC30A3, SLC6A17, SLC6A7, SNAP25, SNCB, SORL1, SPARCL1, SPOCK2, SPRYD3, SSX2IP, STMN1, STMN2, STX1A, STXBP1, SULT4A1, SV2B, SYN1, SYNGR1, SYP, SYT13, SYT4, SYT7, TAGLN3, TCEAL2, TCEAL6, THY1, TMEM160, TOLLIP, TPI1, TPRG1L, TRIM37, TSC22D1, TSPAN13, TSPAN7, TSPYL1, TSPYL4, TTC9B, TUBA1A, TUBA1B, TUBA4A, TUBB, TUBB2A, TUBB4B, UBB, UBC, UCHL1, UNC13A, VDAC1, VPS41, VSNL1, WBP2, WSB2, YWHAB, YWHAG, YWHAH, YWHAZ, ZBTB18
Column: pnas.2008004117.sd01.xls-S1J_lake_cell_genes-Ex3

Genes (255): ADAM11, ADAM23, ADGRL2, AGBL4, ALDOA, AMPH, ANKS1B, ANO3, ARF1, ARPP21, ATP1A1, ATP2B2, ATP6V1B2, ATP8B1, BASP1, BEX1, BEX3, BEX5, BRINP1, BRSK2, BSN, C1orf115, CA11, CABP1, CACNB4, CADPS2, CALM1, CALM3, CAMK1D, CAMK2A, CAP2, CCDC3, CCK, CCNI, CDH10, CDK14, CFAP221, CFL1, CHGA, CHGB, CHN1, CHSY3, CKMT1B, CLSTN1, CNKSR2, CNTN5, COBLL1, COL6A1, CPNE4, CPNE9, CREG2, CTNNB1, CXXC4, CXXC5, DCC, DCLK1, DDX24, DGKI, EEF1A2, EFNA5, EGR1, EGR3, EIF4A2, ELAVL4, ELMOD1, ENO2, ENTREP2, EPHA4, EPHB6, FAIM2, FBXW7, FHL1, FMN1, FOXP1, FOXP2, FSTL4, FXYD7, GABBR2, GABRG1, GABRG2, GABRG3, GAP43, GCC2, GLCCI1, GLRB, GNB5, GPR158, GRIN1, GRM7, HECW1, HERC1, HIVEP2, HSPH1, HTR2A, IDS, IGIP, IL1RAP, IL1RAPL2, INA, IPCEF1, IQCJ-SCHIP1, ITPK1, KCNA2, KCNB1, KCND3, KCNH1, KCNH5, KCNQ2, KCNQ3, KHDRBS2, KHDRBS3, KIAA0319, KIAA0513, KIAA1549, KIAA1549L, KLC1, KLF9, LDB2, LINGO1, LINGO2, LMO4, LRFN5, LRRK1, LRRN3, MAGI3, MAN1A2, MARCKS, MDH1, MEF2C, MICAL2, MLIP, MMP17, MTURN, NAP1L2, NCALD, NCDN, NDRG4, NEFL, NEGR1, NELL2, NEUROD6, NPTX1, NPTXR, NRG1, NRGN, NRN1, NRSN1, NUAK1, OLFM1, OLFM3, OPCML, OPN3, PAPSS2, PARM1, PCLO, PCSK1, PDE10A, PDP1, PGK1, PHF24, PHYHIP, PIK3R1, PJA2, PKM, PKNOX2, PLCXD3, POU6F2, PPFIA4, PPFIBP1, PPP3CA, PREPL, PRKCB, PRR16, PTPN5, PTPRD, PTPRT, RAB15, RALYL, RARB, REEP5, RGS4, RGS7, RHOBTB2, RIMS3, RNF11, RORB, RTN1, RUNDC3A, SATB2, SCG5, SCN1B, SELENOW, SH3GL2, SLC12A5, SLC17A7, SLC22A10, SLC30A3, SLC38A11, SLC44A5, SLC6A17, SLC6A7, SLIT1, SNAP25, SNTG1, SORCS1, SORL1, SPAG16, SPATS2L, SSBP3, ST6GAL2, STAMBPL1, STMN1, STX1A, STXBP1, STXBP5L, SULT4A1, SV2B, SYN2, SYNGR1, SYP, SYT1, SYTL2, TAFA2, TAGLN3, TCEAL2, TENM2, TMEM160, TOLLIP, TOX, TPI1, TRHDE, TSC22D1, TSHZ2, TSHZ3, TSPAN13, TSPYL1, TSPYL4, TTC39C, TTC9B, TUBA1B, UBE2E3, UBE2QL1, UCHL1, UNC5D, UQCRH, VPS41, VSNL1, VWC2L, WBP2, YWHAB, YWHAG, YWHAH, ZBTB18, ZNF365, ZNF385B
Column: pnas.2008004117.sd01.xls-S1J_lake_cell_genes-Ex4

Genes (179): ADAM11, ADCY1, ADD2, AFF3, AGBL4, ANKRD33B, ANKS1B, ANO3, ARHGAP44, ARPP21, ASIC2, ATP2B1, ATP8B1, B4GALNT3, BAIAP2, BASP1, BCL11A, BMPER, BRINP3, CABP1, CADPS, CADPS2, CAMK2D, CCDC3, CCSER1, CDH10, CELF2, CELF4, CHN1, CHSY3, CLSTN2, COL24A1, CPNE4, CRACDL, CRYM, DACH1, DCLK1, DGKI, DIRAS2, DKK3, DMD, DNAH14, DNAH6, DPP10, DPY19L1, DSCAM, DYNC1I1, EFNA5, EML6, EPHA5, ERC2, FBXW7, FMN1, FOXP2, FRMPD4, FSTL4, GABRG3, GALNT17, GALNT9, GAP43, GDA, GHR, GPR158, GRIA3, GRIK3, GRM8, HECW1, HIVEP1, HIVEP2, HS3ST2, HS3ST4, HTR1E, IL1RAPL2, IPCEF1, KALRN, KCNB2, KCNH7, KCNIP3, KCNMB4, KCNQ5, KCNT2, KHDRBS2, KHDRBS3, LARGE1, LDB2, LRP1B, MCTP1, MDGA2, MICAL2, MMP16, MRTFB, NALF1, NAV3, NCALD, NEGR1, NELL1, NELL2, NETO1, NGEF, NIPAL2, NKAIN2, NOS1AP, NPTX1, NRCAM, NRG1, NRN1, NRSN1, OLFM3, OPCML, OXR1, PAK5, PCDH7, PCLO, PCP4, PCSK2, PDE1A, PDE4D, PDZRN4, PEX5L, PHACTR1, POU6F2, PRICKLE1, PRKAG2, PRKCB, PTPRD, PTPRR, RAB26, RAB27B, RALYL, RAP1GAP, RAP1GAP2, RAPGEF4, RBFOX3, RIMS1, RIT2, RXFP1, RYR2, SCN2A, SCN3B, SEC24D, SEMA3A, SEMA3E, SH3GL2, SLC17A7, SLC22A10, SLC35F1, SLC35F3, SLC8A1, SLIT1, SLIT3, SNAP25, SNCA, SOHLH1, SORCS1, SORCS3, STMN2, STRBP, STX1A, STXBP5L, SV2B, SYN2, SYNPO2, SYT1, SYT7, TENM4, TLE4, TMEM178A, TMSB10, TOX, TRMT9B, TRPM2, TRPM3, TSHZ2, UCHL1, UNC13B, UNC80, VPS13A, ZFYVE28, ZNF385B
Column: pnas.2008004117.sd01.xls-S1J_lake_cell_genes-Ex5

Genes (249): ABCC8, ADAM23, ADCY2, ADGRB3, ADGRL2, ADRA1B, AFF3, AK5, AKAP13, ANKRD30B, ARAP2, ATP2B2, ATP5F1E, ATP8B1, B3GAT2, B4GALNT3, BDNF, BMAL2, BMERB1, BMPER, CA10, CACHD1, CACNA1B, CACNA1C, CACNA1E, CADPS, CADPS2, CAMKK2, CBLN2, CCDC3, CCK, CCNI, CDC14B, CDH12, CDH2, CDH6, CDKL5, CELF2, CELF4, CEP70, CHN2, CHRM3, CHST1, CLSTN2, CNTN4, CNTNAP5, COPS9, COX7A1, CPLX2, CPNE4, CPNE5, CRTAC1, CSGALNACT1, CSMD1, CTDSPL, CUX1, DACH1, DCLK1, DGKH, DGKI, DGKZ, DLG2, DLGAP2, DSCAML1, DYSF, EEIG2, EFNA5, ENOX1, ERC2, ESRRG, EXOC6, EXPH5, FAM184A, FAP, FBXL2, FMN1, FOXP1, FRAS1, FRMD4A, GABRG3, GALNT14, GBE1, GFRA1, GNAO1, GNB4, GNG2, GNG4, GRIP1, GRM1, GSG1L, HABP4, HPSE2, HS3ST2, HS3ST4, INPP4B, IQCJ-SCHIP1, ITGA11, ITGB8, JAKMIP1, KALRN, KCNA1, KCNIP2, KCNIP4, KCNQ3, KCNT2, KCTD1, KCTD16, KHDRBS2, KLHL1, LAMA4, LGI1, LINGO1, LMO4, LRFN2, LRRN2, LSAMP, MAGI1, MAGI3, MAMDC2, MAN1A2, MAP2K1, MBOAT2, MCF2L2, MCHR2, MCTP2, MED27, MGAT5, MINDY2, MMD, MMP16, MOXD1, MTUS2, MYOM2, NBEA, NECAB1, NELL2, NPTX1, NPY1R, NR4A2, NRG1, NTNG2, NWD2, OSBPL3, PASK, PCSK2, PDE1A, PDE2A, PDLIM5, PDZRN4, PLD5, PLEKHA5, POSTN, PPFIBP1, PPP1R1A, PRICKLE2, PRSS3, PTPRN2, PTPRQ, PTPRR, PTPRU, PXYLP1, RALYL, RAP1GAP2, RASA2, RASGEF1C, RASGRP1, RBFOX1, RBFOX3, RBMS1, RGS12, RIMS1, RIMS2, RIT2, RPL10A, RPL12, RPL13A, RPL21, RPL23, RPL31, RPL32, RPL37, RPL37A, RPL41, RPL7, RPLP2, RPS12, RPS13, RPS18, RPS19, RPS21, RPS24, RPS27A, RPS4X, RPS6, RPS6KA5, RPS9, RXFP1, SACS, SAMD3, SATB2, SEMA6D, SETBP1, SEZ6L, SGCD, SH3GL2, SHC3, SIPA1L1, SLC20A1, SLC24A4, SLIT1, SNTB1, SORBS1, SORBS2, SORCS3, SOX5, SPEF2, SPOCK1, STK32B, STK38L, SUSD4, SV2B, SYNPR, SYT1, SYT10, SYT7, TAGLN3, TANC2, TENM3, TENM4, TESC, TEX2, THEMIS, TMEM132D, TMEM163, TMEM178A, TMEM196, TMEM64, TMSB10, TOP6BL, TRHDE, TRPC4, TRPC5, UNC13B, UNC5C, UNC5D, VPS13D, ZNF385B, ZNF804A, ZNF804B
Column: pnas.2008004117.sd01.xls-S1J_lake_cell_genes-Ex8

Genes (215): ABTB3, ADAM33, ADAMTS6, ADARB2, ADRA1A, AFAP1, AFF2, ANKRD12, ANKRD26, ANKRD30B, ANKRD55, ANKRD6, ANO4, AP1S2, ARL4C, ARNT2, ASIC2, ATCAY, ATP1A3, ATP1B1, ATP1B2, ATP6V0E2, B4GALT6, BICD1, C8orf34, CACNA1B, CACNA1D, CACNA2D3, CALB2, CALN1, CALY, CANX, CCK, CCNG2, CCNI, CHRM3, CHRNA2, CHRNA7, CHST11, CLVS1, CNR1, CNTN4, CNTN5, CNTNAP2, CNTNAP4, COL21A1, CRACD, CRH, CXCL14, DAB1, DGKD, DKK3, DLX1, DNAH14, DNER, DSCAM, EGFR, ENTPD3, EPHA7, ERBB4, FGF14, FIGN, FNBP1L, FOXG1, FRMD3, FSTL5, GABRA1, GABRG3, GAD1, GAD2, GALNT13, GALNT17, GALNTL6, GLRA2, GNAL, GNAS, GNG2, GRIA1, GRID2, GRIK2, GRIN2B, GRIP1, GRM7, HACD3, HDAC9, HSP90AB1, HTRA1, IGF1, IL1RAPL2, INPP4B, INPP5F, KAZN, KCND2, KCND3, KCNIP1, KCNJ3, KCNT2, KIDINS220, KIF1A, KIT, L3MBTL4, LAMA3, LARGE1, LPIN2, LRRC39, LYPD6B, MACROD2, MTSS1, MYRIP, MYT1L, NAP1L3, NAP1L5, NBL1, NECAB2, NETO2, NHS, NMNAT2, NPAS1, NPAS3, NPTXR, NR2F2, NR3C2, NRIP3, NRXN3, NSG1, NSG2, NTN4, NYAP2, PARD3, PARM1, PCDH10, PCDH8, PCP4, PCSK2, PDE3A, PLCB4, PLD5, PLPPR5, PLS3, PLXNA4, PNMA2, PPM1E, PRELID2, PROX1, PRR16, PTHLH, PTPRE, RAB3C, RBFOX2, RBMS3, REEP1, RELN, RERG, REV3L, RGS12, RGS8, RIPOR2, RNF180, ROBO1, ROBO2, RPS29, SCAMP5, SCG2, SDK1, SEMA6D, SERINC1, SEZ6, SEZ6L, SEZ6L2, SHISA6, SHISA8, SHISA9, SLC22A17, SLC24A3, SLC25A12, SLC25A48, SLC35F4, SLC6A1, SLC7A14, SMOC1, SNRPN, SNTG1, SOBP, SORCS1, SORCS3, SPOCK2, SRRM4, SUSD4, SV2A, SYNPR, SYT17, TAC3, TCF4, TENM3, THSD7A, THSD7B, TIMP2, TMEM145, TSPAN7, TSPYL2, TTC28, TUBB2A, TXNDC16, UBASH3B, VIP, VWC2, VWC2L, WWP1, ZBTB16, ZEB2, ZNF292, ZNF385D, ZNF536, ZNF608, ZNF804A
Column: pnas.2008004117.sd01.xls-S1J_lake_cell_genes-In1

Genes (155): ABTB3, ADAMTS6, ADARB2, ADRA1A, AFAP1, AK5, AMPD2, ANK1, ANKH, ANO4, AP1S2, ARL4C, ASIC1, ASIC4, ATP1A3, ATP1B1, B4GALT6, BICD1, C8orf34, CACNA1C, CACNA1D, CADM2, CALB2, CALN1, CCNG2, CDH13, CHRM2, CHRNA2, CIT, CLVS1, CNR1, CNTN4, CNTN6, CNTNAP2, COL21A1, CRACD, CRIM1, CSMD1, CXCL14, DAB1, DGKD, DLX1, DNER, DSCAM, EGFR, ENTPD3, ERBB4, EXT1, FRMD4A, GABRA1, GABRB2, GAD1, GALNT13, GALNT17, GALNTL6, GLRA2, GNAS, GPHN, GRIK2, GRIN2D, GRM7, HRH3, HTR1E, HTR2C, IGF1, IL12RB2, INPP4B, ITGA8, KAZN, KCNT2, KLF12, KMO, L3MBTL4, LHFPL6, LINGO2, LRRC39, LRRC3B, LRRC4C, MAN1A2, MCC, MTUS2, MYRIP, MYT1L, NKAIN3, NLGN1, NMNAT2, NR2F2, NRXN1, NRXN3, OBSL1, OLFM3, PARD3, PCDH7, PCDH8, PDE3A, PKP2, PLCE1, PLD5, PLXNA4, POLB, PROX1, PTPRE, PTPRO, RARB, RBFOX2, RELN, RERG, REV3L, RGS12, RGS17, RGS8, ROBO1, ROBO2, RORA, RUNX1T1, RYR3, SCG2, SCN2B, SDK1, SEZ6, SEZ6L, SHISA6, SHISA8, SLC22A3, SLC24A3, SLC25A12, SLC35F4, SLC44A5, SLC4A3, SLC6A1, SLC6A11, SMARCA2, SNRPN, SNTG1, SOBP, SRRM4, STARD13, SYNPR, SYT14, TAC3, TCF4, THSD7A, TIAM1, TMEM132B, TSHZ2, TSPAN7, TTC28, VGF, VIP, VWC2L, WDR19, ZMAT4, ZNF385D, ZNF536, ZNF804A
Column: pnas.2008004117.sd01.xls-S1J_lake_cell_genes-In3

Genes (255): ABI1, ADAM22, ADAMTSL3, ADARB2, ADCYAP1R1, ADRA1A, AFF2, ALK, AMMECR1, ANKRD26, ANKRD30B, ANKRD55, AP1S2, APLP2, ARID5B, ARL4C, ARNT2, ATP1B2, ATP6AP1, ATP8A2, B3GALT2, BCL11B, BLTP1, BRINP2, BTBD8, C8orf34, CA2, CACNA1B, CACNA2D1, CAMKV, CANX, CBLN4, CCK, CCSER1, CDC5L, CDH13, CDHR3, CDK14, CDS2, CELF4, CHD3, CHST11, CNTN5, CNTNAP2, CNTNAP4, COL25A1, COL4A2, COL5A2, COXFA4, CPNE6, CRACD, CRH, CRIM1, CSMD3, CTXND1, CXCL14, CYFIP2, DAB1, DGKD, DKK3, DLX1, DNER, DOCK10, DOCK9, DPP6, DYNC1I1, EEPD1, EFR3B, EGFR, ENTPD3, EPHA3, ERBB4, EXT1, EYA4, FAM110B, FAM174A, FAT1, FBXL7, FGF13, FGF14, FNBP1L, FRAS1, FREM1, FRY, FSTL5, GABBR2, GABRB1, GABRB2, GABRD, GAD1, GAD2, GALNT18, GNG4, GOLIM4, GPR158, GRIA1, GRIA4, GRIK1, GRIK2, GRIN2A, GRIN3A, GRINA, GRIP1, GRIP2, GRK3, GRM5, HAPLN1, HDAC9, HLA-A, HNRNPH2, HOMER2, HPCAL1, HPCAL4, HS3ST5, HTR1E, ID2, IGF1, IGSF11, IL1RAPL1, INPP4B, ITM2B, ITM2C, JAM2, KAZN, KCNAB1, KCNC2, KCNIP1, KCNN2, KCTD16, KIRREL3, KIT, KITLG, KLC1, LAMP5, LPIN2, LSAMP, LTBP1, LUZP2, MACROD2, MAF, MAML3, MAP1LC3B, MCTP1, MGAT4C, MGLL, MPPED1, MTSS1, MTUS2, MYO16, MYRIP, NAP1L3, NAP1L5, NECAB2, NFIB, NHS, NPTXR, NRG1, NRIP3, NTNG1, NXPH1, NXPH2, NYAP2, PAIP2, PAK3, PCBP3, PCP4L1, PCYOX1, PDE8B, PDGFD, PGRMC1, PHYHIPL, PID1, PIP5K1B, PKNOX2, PKP2, PLCXD3, PLPPR5, PMEPA1, PNMA2, PNMA8A, PPP2R1A, PRELID2, PRKCE, PRNP, PRR16, PTCHD4, PTPRB, PTPRM, PTPRT, RAB3C, RAD21, RBMS3, RCN2, RELN, RERG, RGMB, RGS12, RGS7, RGS7BP, RIMBP2, RIMS1, RNF150, RPH3A, SARAF, SCG2, SCN1A, SCN2B, SEMA6D, SERINC1, SFRP1, SGCZ, SGK1, SH3RF3, SHISA9, SLC22A17, SLC32A1, SLC35F1, SLC35F4, SLC6A1, SNRPN, SPHKAP, SPOCK1, SPOCK2, SRM, SRP14, SV2A, SV2C, SYN2, SYT1, TACR1, TCF4, TERF2IP, TIAM1, TLE2, TMEM132B, TMEM132D, TMSB4X, TOX, TOX2, TOX3, TPD52L1, TRPC3, UBASH3B, UNC13C, UNC5D, USP11, USP22, VWC2, WASF3, WLS, WWP1, XKR4, ZMAT4, ZNF385D, ZNF536
Column: pnas.2008004117.sd01.xls-S1J_lake_cell_genes-In4

Genes (276): AAK1, ABAT, ABTB3, ADAMTS17, ADARB1, ADCY1, ADCY8, ADCYAP1R1, AEBP2, AFF2, ALK, ANK1, ANKS1A, ANO4, APLP2, ARHGAP12, ARHGAP20, ARL4C, ARX, ASTN2, ATP1A3, ATP1B1, ATP5F1B, ATP5MC1, ATP6V1B2, ATP8A2, ATRNL1, BCAT1, BCL11B, BEND6, CACNA1A, CACNB4, CACNG2, CADPS, CALN1, CAMK2N2, CAMTA1, CCDC136, CCDC91, CEMIP, CEND1, CFAP161, CHCHD10, CITED2, CKMT1B, CLEC16A, CLEC2L, CLIP4, CLVS2, CNTN5, CNTNAP2, CNTNAP3, CNTNAP5, CORO6, CPLX1, CRACD, CRTAC1, DAAM1, DCX, DGKD, DGKE, DLGAP1, DNER, DOCK11, DPP10, DRP2, EFR3B, ELAVL2, ENTPD3, ENTREP2, EPHA6, ERBB4, ERC1, ESRRG, ETV6, EYS, FAM110B, FAM135B, FAM78B, FAR2, FBLN7, FGF12, FGF13, FHOD3, FMN1, GABRA1, GABRB2, GABRD, GABRG3, GAD1, GAD2, GALNT7, GAPDH, GAS2, GHR, GNAL, GOLGA2, GOLIM4, GOT1, GRIA1, GRIA4, GRIK3, GRIN2B, GRIP1, GRIP2, GRK3, GRM5, GRM8, HCN1, HSPA4L, HUNK, IGF1, INA, INPP5J, ISCU, ITSN1, KAZN, KCNA2, KCNAB1, KCNAB3, KCNC1, KCNC2, KCND2, KCNIP2, KCNJ3, KCNS3, KCTD8, KIAA1217, KIF26B, KLF12, KLHL5, LANCL1, LAPTM4B, LGI2, LHX6, LPCAT4, LRP8, LRRC4C, LRRC8B, LRRFIP1, LUZP1, MAGI1, MAP1A, MAP2, MAP7D2, MCC, MDGA2, MDH1, MEF2C, MPC1, MROH1, MYL6, MYO16, MYO1B, NAP1L5, NCALD, NDRG4, NDST3, NEFH, NF1, NHS, NMNAT2, NQO2, NSG1, NSG2, NTN4, NXPH1, OSBPL10, OSBPL3, OSBPL6, OXR1, PAM, PARM1, PCLO, PFKM, PGK1, PLCE1, PLCXD3, PLD5, PLXNA4, PLXNC1, PPARGC1A, PPIP5K2, PPM1E, PRKCE, PRKG1, PTCHD4, PTPRM, PTPRN2, PTPRS, PVALB, RAB3C, RAPGEF4, RASGRF2, RASSF8, RBMS3, RHOBTB3, RIMBP2, RNF175, RPS6KA2, RUNX2, SAMD5, SAT1, SCAMP5, SCN1A, SCN2B, SDK1, SERPINI1, SETBP1, SGCZ, SH3RF3, SHANK2, SHISA9, SLC26A4, SLC32A1, SLC35F4, SLC38A1, SLC44A5, SLC4A10, SLC4A3, SLC4A7, SLC4A8, SLC6A1, SLC6A17, SLC7A8, SLC8A3, SLC9A9, SLIT2, SNRPN, SNTG1, SOX6, SPAG16, SPARCL1, SPOCK3, SPTB, SRRM3, SRRM4, ST8SIA1, ST8SIA4, SULF1, SUPT3H, SV2A, SYN2, TAC1, TAFA2, TAFA4, TBC1D4, TCAIM, TCF4, TENM1, TENM2, TENM3, THSD7A, TIAM1, TIMP2, TLE5, TMEM108, TMEM132C, TMTC1, TOX2, TOX3, TRANK1, TRIO, TRPC4, TRPC5, UPP1, UQCRB, VSTM2L, VWC2, WASF3, WIF1, XKR4, ZMAT4, ZNF385D, ZNF536, ZNF804A
Column: pnas.2008004117.sd01.xls-S1J_lake_cell_genes-In6

Genes (221): AAK1, ABAT, ABLIM1, ADAMTS19, ADAMTSL3, ADCY2, ADCY8, ADCYAP1R1, AFAP1, AHI1, ALK, ANK1, ANKRD26, ANKRD36, ANKRD36C, ANKRD55, ANTXR1, APLP2, ARL4C, ARX, ASTN2, ATP1B1, ATP6V1B2, AUTS2, BCL11A, BEX3, CACNA1A, CACNA2D3, CACNG3, CACNG8, CADPS, CALY, CAMK2N2, CCDC136, CDH12, CDH13, CDH7, CDH8, CDH9, CELF4, CHD5, CLVS2, CNTNAP2, COL19A1, COL25A1, CPLX1, CRACD, CRB1, CYTH3, DAAM1, DAB1, DAPK1, DENND2B, DLGAP1, DLX1, DMD, DNM1, DPP6, DYNLL2, ELAVL2, ELFN1, EPHA6, EPHB6, ERC1, EVL, FAM110B, FAM135B, FARP1, FLT3, FRMD3, FSTL5, GAD1, GAD2, GALNT14, GALNT8, GIT2, GNAS, GNG4, GPC6, GRIA1, GRIA3, GRID2, GRIK1, GRIK2, GRIK3, GRIN2B, GRIN3A, GRIP1, IDS, IGF1, IQSEC1, ITFG1, ITGA9, KCNC1, KCNC2, KCNIP1, KCNT1, KIAA1217, KIF26B, KLHL5, L3MBTL4, LHX6, LIMCH1, LRP8, LRRFIP1, MAF, MAFB, MAGI1, MAN1A1, MGAT4C, MPPED1, MYRIP, NAP1L3, NAP1L5, NAV2, NCOA2, NETO1, NETO2, NHS, NMU, NOS1, NOS1AP, NPAS3, NRIP3, NRSN1, NRXN3, NTN4, NTRK2, NXPH1, OSBPL10, OSBPL8, OXR1, PAM, PAWR, PCDH11X, PCDH11Y, PCDH15, PCLO, PCSK5, PDE3B, PDE8B, PHF20L1, PIP5K1B, PITPNC1, PLCH1, PNMA2, PPM1K, PRKG2, PRNP, PTCHD4, PTPRG, PTPRM, PTPRN2, PTPRT, RAB3B, RAB3C, RASGRF2, RBFOX1, RBMS1, RBMS3, RCAN2, RIMS2, RIPOR2, RNF157, ROBO1, ROBO2, RPH3A, RPS6KA2, RSPO2, RUNX1T1, SAMD5, SARAF, SCAMP5, SCG5, SGCZ, SH3PXD2A, SHISA6, SIDT1, SLC22A17, SLC24A3, SLC24A4, SLC44A5, SMARCA2, SNRPN, SOX6, SPARCL1, SPOCK3, SST, ST6GALNAC5, STXBP6, SV2A, SVOP, SYNPR, TAC1, TCF4, TENM1, TENM2, TENM3, THSD7A, TIAM1, TIMP2, TLN2, TMEM130, TMSB4X, TMTC1, TOX2, TRANK1, TRHDE, TSHZ3, TSPAN7, TSPYL2, TUBB2A, UBASH3B, VAV2, VGF, VSTM2L, WASF3, WLS, XKR4, ZNF385D, ZNF608
Column: pnas.2008004117.sd01.xls-S1J_lake_cell_genes-SST

Genes (46): A2M, ABCB1, ABCG2, ADGRF5, ATP10A, B2M, BSG, CGNL1, CLDN5, COBLL1, DUSP1, EGFL7, ELOVL7, ENG, EPAS1, FLI1, FLT1, FN1, FOS, GPCPD1, HLA-A, HLA-B, HLA-C, HLA-E, HSPA1B, IFI27, IGFBP7, INPP5D, ITGA6, ITM2A, KLF2, LEF1, MECOM, MFSD2A, MT2A, NFKBIA, PECAM1, PODXL, PTPRB, SLC2A1, SLC38A5, SLCO2B1, SPARC, SYNE2, THSD4, XAF1
Column: pnas.2008004117.sd01.xls-S1J_lake_cell_genes-End

Genes (75): A2M, ABCC9, ADGRF5, ARHGAP29, ATP1A2, B2M, BGN, CALD1, CLDN5, COBLL1, COLEC12, DCN, DLC1, EBF1, EPAS1, EPS8, ETS1, FLT1, FN1, FRMD3, GGT5, GJC1, HES4, HIGD1B, HLA-B, HLA-E, IFITM3, IGFBP7, ITGA1, ITGB5, ITIH5, ITM2A, LAMA2, LAMB2, LEF1, LGALS1, LHFPL6, MRC2, MYL9, MYO1B, NET1, NOTCH3, P2RY14, PALD1, PARD3, PDE7B, PDGFRB, PLXDC1, PRELP, PTH1R, PTN, RBMS3, RBPMS, RNF152, SLC12A7, SLC19A1, SLC20A2, SLC30A10, SLC38A11, SLC6A1, SLC6A12, SMOC2, SNTB1, SPARC, SVIL, SYNE2, TFPI, TIMP3, TNS1, TNS2, TXNIP, UTRN, XAF1, ZFP36L1, ZIC1
Column: pnas.2008004117.sd01.xls-S1J_lake_cell_genes-Per

Genes (314): ABLIM1, ACACB, ACOT11, ACSBG1, ACSS1, ACSS3, ADAMTS17, ADCY2, ADD3, ADGRA3, ADGRG1, ADGRV1, AGT, AHCYL1, AHCYL2, ALDH1A1, ALDH1L1, ANKDD1A, APC, APOE, AQP4, ARHGAP24, ARHGAP31, ARHGAP5, ARHGEF10, ARHGEF26, ARHGEF4, ASAP2, ASPH, ATP13A4, ATP1A2, ATP1B2, BAZ2B, BBS2, BCAN, BCKDHB, BCL2, BMP2K, BMPR1B, C1orf21, CABLES1, CACHD1, CACNB2, CADM1, CAMK2G, CARMIL1, CDH20, CDH4, CDHR3, CEP85L, CHD9, CHKA, CHPT1, CHST11, CLU, COL5A3, CPE, CPQ, CRB1, CSGALNACT1, CSRP1, CST3, CTNNA2, CTNND2, DAAM2, DCLK2, DDAH1, DGKG, DNAH7, DOCK1, DOCK4, DOCK7, DPH6, DRC11, DST, DTNA, ECHDC2, EFEMP1, EGFR, ENTREP1, EPHB1, ERBB4, ETNPPL, EYA1, EYA2, EZR, F3, FAM107A, FAM184A, FBXL7, FGD4, FGFR2, FGFR3, FGGY, FHIT, FMN2, FMNL2, FNBP1, FOXG1, FOXO1, FUT9, FYN, GABBR1, GABRA2, GABRB1, GAREM1, GFAP, GJA1, GLI3, GLIS3, GLUD1, GLUL, GNA14, GNAQ, GOLGB1, GOLIM4, GPC5, GPD2, GPM6A, GPM6B, GPR37L1, GPR75-ASB3, GPRC5B, GRAMD1C, GRAMD2B, GRIN2C, GRM3, HEPACAM, HIF3A, HPSE2, HTRA1, IGFBP7, INTU, ITGA7, ITPKB, ITPR2, ITSN1, KANK1, KAT2B, KATNAL2, KCNJ10, KCNN3, KIAA1958, LGI1, LGI4, LGR4, LHFPL6, LIFR, LPP, LRIG1, LRP1B, LRP4, LRRC3B, LSAMP, MACF1, MAML2, MAP3K5, MAPK10, MAPK4, MAST4, MCC, MEGF10, MEIS2, MERTK, MGAT4C, MGST1, MICALL2, MKLN1, MLC1, MMD2, MSI2, MT2A, MT3, MYO10, MYO6, NAV2, NCAN, NCKAP5, NDRG2, NEBL, NEO1, NFIA, NFIB, NHSL1, NKAIN3, NPAS3, NPL, NRCAM, NRG3, NRXN1, NTM, NTRK2, OLFM2, OPHN1, PALLD, PAMR1, PAQR8, PARD3, PARD3B, PBXIP1, PCSK5, PDE7B, PDLIM5, PELI2, PHF21B, PHLPP1, PIK3C2A, PITPNC1, PLEKHG1, PLPP3, PLXNB1, PON2, PPFIA1, PPP2R2B, PRDM16, PREX1, PREX2, PRKCA, PRKD1, PRKG1, PSD2, PSD3, PTGDS, PTN, PTPN13, PTPRZ1, QKI, RALGAPA2, RANBP3L, RAPGEF3, RASSF8, RBM28, RBMS3, RERG, RFTN2, RFX2, RFX4, RGMA, RGS20, RHOBTB3, RHOJ, RNF213, RORA, RORB, RPS6KA2, RYR3, S100B, SASH1, SCG3, SERPINE2, SFMBT2, SFXN5, SGCD, SH3RF1, SHROOM3, SLC14A1, SLC15A2, SLC1A2, SLC1A3, SLC1A4, SLC25A18, SLC27A1, SLC39A11, SLC4A4, SLC6A1, SLC7A11, SLCO1C1, SNTA1, SORBS1, SORCS2, SOX5, SOX6, SPARCL1, SPATA6, SPON1, SRGAP1, STK3, STK33, STON2, SYNE1, SYT17, TBL1X, TCF7L2, TEAD1, TESK2, TMT1A, TNIK, TNS3, TOM1L2, TOX, TPCN1, TPD52L1, TRAK1, TRPM3, TRPS1, TTC28, TTYH1, VAV3, WASF3, WIF1, WLS, WWC1, WWOX, YAP1, ZBTB20, ZFHX3, ZFHX4, ZHX2, ZHX3, ZMAT1, ZNF462, ZNF98, ZNRF3, ZSWIM6
Column: pnas.2008004117.sd01.xls-S1J_lake_cell_genes-Ast

Genes (325): ABCA2, ABCA8, ACER3, ADIPOR2, AGAP1, AGPAT4, AGTPBP1, AK5, AKAP6, ALCAM, AMER2, ANK3, ANKIB1, ANKRD18A, ANLN, ANO4, AOPEP, APBB2, APLP1, APOD, ARAP2, ARHGAP21, ARHGAP22, ARHGAP23, ARHGEF10, ASPA, ATG4C, ATP10B, ATP8A1, BAZ2B, BCAS1, C10orf90, CA2, CALD1, CARNS1, CCDC88A, CCP110, CD22, CDH20, CDK18, CDK19, CDK5RAP2, CECR2, CERCAM, CHD7, CHN2, CLASP2, CLDN11, CLDND1, CLIC4, CLMN, CNDP1, CNP, CNTN2, CNTNAP4, COBL, COL4A5, COLGALT2, CPM, CPQ, CRADD, CREB5, CRYAB, CSRP1, CTNNA3, CUEDC1, CYTH1, DAAM2, DENND5A, DIP2B, DLC1, DLG1, DNAJB2, DNAJC6, DNM3, DOCK1, DOCK10, DOCK5, DPYD, DPYSL5, DSCAML1, DST, EDIL3, EFHD1, ELAPOR2, ELF2, ELMO1, ENOSF1, ENPP2, EPN2, ERBIN, ERMN, EXOC6B, FA2H, FAM107B, FAM124A, FAM13C, FAXDC2, FBXL7, FCHSD2, FGFR2, FHIT, FMNL2, FNBP1, FOLH1, FOXN2, FRMD4B, FRMD5, FRYL, FUT8, GAB1, GAB2, GLDN, GLUL, GNAI1, GNG7, GPM6B, GPRC5B, GREB1L, GRID1, GRM3, GSN, HEPACAM, HHIP, HIP1, HIPK2, HS3ST5, HTRA1, IL1RAPL1, IQGAP1, ITCH, ITGA2, IWS1, JAM3, KANK1, KAT2B, KCNH8, KCNJ10, KIAA1755, KIF13A, KIF13B, KIF6, KLHL32, KLHL4, KNOP1, LAMA2, LAMP2, LANCL1, LDB3, LIFR, LIMCH1, LIPA, LMTK1, LPAR1, LPGAT1, LRP2, LRRC63, LUC7L3, MAG, MAGI2, MAL, MAN2A1, MAP4K4, MAP4K5, MAP7, MARCKSL1, MBP, MEGF10, MOB3B, MOBP, MOG, MTUS1, MVB12B, MYO1D, MYO1E, MYO6, MYO9B, MYRF, NAALADL2, NASP, NCAM1, NCAM2, NCKAP5, NCOA7, NDRG1, NENF, NEO1, NFASC, NKAIN2, NPAS3, NPC1, OPALIN, OTUD7B, P2RX7, PADI2, PALM2AKAP2, PAQR8, PCDH9, PCSK6, PDE1A, PDE1C, PDE4B, PDE8A, PEX5L, PHLDB1, PHLPP1, PICALM, PIEZO2, PIK3C2B, PIP4K2A, PKP4, PLAAT3, PLCL1, PLD1, PLEKHG3, PLEKHH1, PLLP, PLP1, PLPPR1, PLXDC2, PMP22, POLR2F, PPP2R2B, PPP2R3A, PREX1, PRR5L, PRUNE2, PSEN1, PTBP2, PTGDS, PTK2, PTMA, PTN, PTPRK, PXK, QDPR, QKI, RAD51B, RBPJ, RDX, RFTN2, RNASE1, RNF13, RNF130, RNF220, RTN4, RYBP, S100B, SASH1, SCARB2, SCD, SCD5, SECISBP2L, SELENOP, SEMA3B, SEMA4D, SEMA6A, SERINC5, SGK1, SH3D19, SH3GL3, SH3TC2, SHROOM4, SHTN1, SIK3, SLAIN1, SLC12A2, SLC22A15, SLC24A2, SLC25A13, SLC39A11, SLC44A1, SLC5A11, SLC9A9, SLCO1A2, SLCO3A1, SLF2, SORT1, SPATA6, SPOCK1, SPOCK3, SPP1, SPTLC2, SRCIN1, SSH2, ST18, ST6GALNAC3, STRN, SUN2, SVEP1, SYNJ2, TARS3, TBC1D12, TCF12, TESK2, TF, TJP1, TMEFF2, TMEM144, TMEM165, TMEM63A, TMEM98, TMTC2, TP53TG5, TRIM2, TTLL7, TTYH2, UGT8, UNC5C, USP54, VRK2, WDFY2, WIPF1, WWOX, YPEL2, ZBTB20, ZDHHC20, ZEB2, ZFYVE16, ZHX2, ZKSCAN1, ZNF536, ZNF638, ZNF708, ZSWIM6
Column: pnas.2008004117.sd01.xls-S1J_lake_cell_genes-Oli

Genes (189): ABHD2, ADAMTS17, ADARB2, ADGRG1, ADGRL3, AGAP1, ALCAM, ALK, AMZ1, APBB2, APOD, ARHGAP31, ARHGAP42, ASTN2, ATP10B, ATP2B4, BCAN, BCAS1, BRINP3, CA10, CABLES1, CASK, CCDC50, CDH20, CHD7, CHL1, CHST11, CMYA5, CNTN1, COL11A1, COL20A1, COL9A1, CRB1, CSMD1, CSMD3, CSPG4, CSPG5, CST3, DCC, DGKG, DISC1, DOCK1, DPP6, DSCAM, EPN2, FARP2, FCHSD2, FERMT1, FGF12, FGF14, FGFR1, FHIT, FIGN, FOXN2, GALNT10, GALNT13, GHR, GPC6, GPR37L1, GPSM2, GRID2, GRIK4, HIP1, HIP1R, HTRA1, IL1RAP, ITGA8, ITGAV, ITGB8, ITPR2, KANK1, KAT2B, KAZN, KCND2, KCNH8, KIF13A, KIF26B, KLF12, KLHL1, LAMA4, LDLRAD3, LHFPL3, LRMDA, LRP1, LRP1B, LRP4, LRRC4C, LRRN1, LRRTM4, LSAMP, LUC7L3, LUZP2, MAML2, MAMLD1, MDGA2, MEGF11, MMD2, MMP16, MPPED2, MTSS1, MYO10, MYT1, NAV1, NAV2, NCAM1, NCAM2, NCKAP5, NFIA, NKAIN3, NLGN1, NLGN4X, NOVA1, NPAS3, NRCAM, NRXN1, NTM, NTN1, NTNG1, NXPH1, OLIG1, OLIG2, OPCML, OPHN1, PARD3, PCDH15, PDE4B, PDGFRA, PDZD2, PDZRN4, PEAK1, PELI2, PID1, PLEKHH2, PLLP, PLPPR1, PPP1R9A, PREX2, PRKCA, PRRX1, PTN, PTPRZ1, QKI, RAB31, REV3L, RFTN2, RIN2, RORA, SAMD4A, SCD5, SCN1A, SEMA5A, SERINC5, SEZ6L, SGCD, SH3D19, SHROOM4, SLC1A1, SLC24A3, SLC35F1, SMOC1, SNTG1, SNX22, SOX5, SOX6, SPATA6, STK32A, SULF2, SYT17, TAOK3, TEK, TMEM132C, TMEM163, TNK2, TNR, TNS3, USP24, UST, VCAN, WIPF1, WSCD1, WWOX, XYLT1, ZBTB20, ZCCHC24, ZEB1, ZFHX4, ZFPM2, ZNF462, ZSWIM6
Column: pnas.2008004117.sd01.xls-S1J_lake_cell_genes-OPC

Genes (94): A2M, ADAM28, AKAP13, ALOX5, ANKRD44, AOAH, APBB1IP, ARHGAP15, ARHGAP22, ARHGAP24, ARHGAP25, ATM, ATP8B4, BHLHE41, BLNK, BMP2K, C3, CD74, CHD7, CPED1, CSF1R, CX3CR1, CYFIP1, DISC1, DOCK2, DOCK4, DOCK8, ELMO1, FCHSD2, FGD2, FLI1, FOXP2, FRMD4A, FYB1, GNB4, HS3ST4, HSPA1A, IFI16, IL18, INPP5D, ITGAX, ITPR2, KBTBD12, KCNQ3, LAPTM5, LPAR6, LPCAT2, LRMDA, LRRK1, LY86, LYN, MAF, MAML2, MAML3, MEF2A, MEF2C, MERTK, NAV3, P2RY12, PLCB2, PLXDC2, PRPF38B, PSMA1, PTPRC, QKI, RASGEF1C, RNF213, RUNX1, SAT1, SELPLG, SFMBT2, SLC4A7, SLC9A9, SLCO2B1, SORL1, SP100, SP140, SRGAP2, SRGAP2B, ST6GAL1, ST6GALNAC3, SYK, SYNDIG1, TBC1D22A, TBXAS1, TGFBR1, TMEM156, TNS3, USP53, WDFY4, XAF1, ZFHX3, ZFP36L1, ZNF710
Column: pnas.2008004117.sd01.xls-S1J_lake_cell_genes-Mic

Paper: PMC7547155
